Source: Rummagene, which extracts columns of genes from supplementary tables. Genes are given as human symbols even where the study used another organism, and not in the table's order.

Genes (16): BEX1, CNTNAP2, CYP3A4, EGFR, EYA2, FOS, HNF4A, IGFBP3, MMP9, NPTX2, PCNA, SERPINA3, SERPINE1, SYNJ1, TRIM9, WARS1
Column: pone.0076251.s007.docx-0-TFBS
Caption: **Table S4**  CNAs associated with genes depicted in the ideogram represented in Figure 3A . (DOCX)  Click here for additional data file

Paper: PMC3813709
